Source: Rummagene, which extracts columns of genes from supplementary tables. Genes are given as human symbols even where the study used another organism, and not in the table's order.

Genes (76): PPP5C, XRCC6, TFF1, OTUB1, GINS2, TEX15, PML, RUVBL1, TWIST1, XRCC5, MCM6, UBE2N, SMOC1, GGN, INSL4, PARPBP, MORF4L1, FOXM1, FGA, SMARCAL1, XRCC4, MCM2, PPP4C, ACTL6A, ESCO2, RAD51AP1, VCP, CYREN, CHEK1, DCLRE1B, TIMELESS, RAD21L1, TONSL, INHA, MCM7, EREG, NBN, CDC45, EME1, XRCC2, MCM5, ACTB, RAD54L, DEFB1, YY1, RAD51, UBE2V2, POLQ, HMGB2, MCM4, H2AX, FANCD2, RHOV, HMGA2, PRPF19, HSF1, BLM, HSF2BP, SLF1, PSMD14, ERCC1, CPS1, DCBLD2, FEN1, RUVBL2, HMGB1, NABP2, ACTR2, YEATS4, CDCA5, AUNIP, S100P, BRCA1, HPF1, BRIP1, PI3
Column: DataSheet2.csv--Table_S1_The_result_of_univariate_Cox_analysis

Paper: PMC12040943
